Paper: PMC5680815
Gene lists read by software from the paper's tables and supplementary files (Rummagene). Names were converted to human gene symbols, whatever the organism studied; row order is not kept.

Column: 12864_2017_4263_MOESM2_ESM.xlsx-Tabelle1-Unnamed_4
Caption: and two QTL were detected in two and three breeds, respectively (see Additional file **2**)  Most significantly associated variants at 19 QTL. Chromosomal position (UMD3.1) and allelic substitution effect of the alternate allele of the most significantly associated variant at six, thirteen and twelve QTL, respectively, that were detected in BV, FV and HOL cattle. The allelic substitution effects were divided by phenotypic standard deviations. Coloured background indicates variants that were top variants within a 1 Mb region. Please note that the causal mutation in the DGAT1 gene (Chr14:1,802,266) is presented for the sake of completeness although it was not the most significantly associated variant in any breed. (XLSX 45 kb)
Genes (8): CSN1S1 AGPAT1 GHR MGST1 ABCG2 FASN DGAT1 PAEP
